Gene lists read by software from the paper's tables and supplementary files (Rummagene). Names were converted to human gene symbols, whatever the organism studied; row order is not kept.

Genes (12): CD4 CD8A CD86 CD163 CD38 CD28 CD14 CD40 IL3RA FAS PTPRC CD34
Column: ppat.1003915.s006.docx-0-Cluster
Caption: a commercial dead-cell staining kit (Life technologies). Cells were then labeled with monoclonal antibodies (**Table S2**)  Monoclonal antibodies used for immunophenotyping. Targeted clusters of differentiation, clones, fluorochromes and commercial origin of antibodies are indicated.(DOCX)  Click here for additional data file

Paper: PMC3907389
